Source: Rummagene, which extracts columns of genes from supplementary tables. Genes are given as human symbols even where the study used another organism, and not in the table's order.

Genes (5): FBLN5 HOXA11 LOXL1 NPY VIP
Column: etm-22-03-10442.nxml--Factors
Caption: retrieved was used to identify additional relevant articles, which were obtained using Google Scholar. **Table I**  Molecular mechanisms of pelvic organ prolapseTGF-β1HOXA11FBLN5LOXL1MMPs/TIMPs, elastasesNAaVIPNPY

Paper: PMC8311251
